Source: Rummagene, which extracts columns of genes from supplementary tables. Genes are given as human symbols even where the study used another organism, and not in the table's order.

Genes (2104): ARHGEF10L, ERCC5, TSPAN2, GDPD2, ARHGEF18, MGRN1, IL2RA, WNT7A, SLC31A2, SLTM, ZBTB16, IL27RA, HSD17B14, PTH1R, MED13, ZNF292, MEIS2, TMEM176A, ZNF266, EPB41L1, CLK3, SPMAP2, TPSAB1, DDR2, HPR, PBXIP1, DDX24, UBE2G2, ABCD4, PAK4, LRP10, RIN2, TMEM94, SEPTIN10, CTSH, SLC25A38, NFAT5, TRIM52, NINJ1, SAR1B, CD84, GSTM2, TRAF3IP2, MICALL2, HECA, TLE4, INPP5D, ZFHX2, RAP1A, ACTA2, HTR3A, ARHGAP29, GPR4, PHF3, TNFRSF25, HTRA1, HSD11B2, EVI2B, BACH1, DENND4B, STOM, ITK, USP12, TLR2, CDH19, WRAP73, NIBAN1, TNS1, IL17RA, DUSP9, TMPRSS5, IL1RN, GRAMD1C, GRTP1, PPP2R5C, HGFAC, SLC14A1, ZSWIM8, SPTBN5, NMB, ADORA3, MAP2K3, SRD5A2, RASL11B, C3AR1, MFHAS1, ELF4, SRSF4, XAF1, TNFRSF10D, HOXA2, CASP9, MECOM, VASP, KCNJ10, CDKN1C, PLEKHG3, BAZ2B, COL4A5, KANK3, PTPRC, ARL17A, NR1H2, SIRT1, LCAT, ADRB2, IL10RB, DDB2, IKZF4, TSPAN12, ZNF143, COG2, AIM2, THSD4, KLRB1, KCNJ5, RGCC, SERPINB13, CYB5R3, MYOT, RAMP3, RBCK1, HK2, DPM3, DMPK, PITPNC1, LITAF, USP1, SASH1, BST2, KDM4C, ARHGEF15, HSPB2, SLC6A8, PRDM12, PLCD1, CD180, HTATIP2, NDRG1, GOLGA1, BORCS8, CYTH4, RASSF8, PHF11, RAB9A, CCL2, ATP6V0E1, SFN, OMD, ADH1B, DOK2, GNG11, PDLIM5, SERTAD2, PLEKHM2, SPRY2, ABTB2, LRP6, ARHGAP5, FMO5, SLC38A3, ZCCHC24, VEGFC, INPP5E, CHIT1, SALL1, PHACTR4, N4BP1, CD248, MAN2A1, CA2, PRDX6, NEDD4, PRDM14, LIMD1, NFKB1, SCAF4, GNRH1, SNRNP35, SNTB2, ZNF35, ZNF408, NT5C2, RRAGC, CRISPLD2, TIMP1, HEY2, CDC42BPA, ETV3, DYNC1LI2, HLA-A, SOS2, AHI1, ABCC2, CHI3L2, LRIG1, GSDMD, CTDSP2, TNFAIP2, SPACA1, MRPL34, TEX13A, CD58, AKT2, NFE2L2, GOLIM4, FLNC, BICD2, OASL, KTN1, C7, H2BC12, SERPINE2, UIMC1, MYOM1, MAN2C1, KLHL21, PCDH9, PODXL, CILP, ARPC4-TTLL3, NFIL3, MRC2, VSIG10, HIBCH, SESN1, PRLH, CAT, BIN1, KAZN, COL4A2, BMI1, F2RL1, SSH3, CLDN11, MTRF1L, PHLDB1, TGFB1I1, CRTC3, MT1G, REXO4, NOL11, LAX1, LBP, ANXA13, CTNS, EPB41, ELF1, TCF3, CCDC88C, CDC25B, PIGR, CES3, AMPD2, RAMP2, FCGBP, MTMR3, STK17B, TXNIP, FZD8, GP1BA, ITGA8, EYA2, CCL16, ICAM2, GDNF, PLA2G5, SLA, MFGE8, CHST3, CCN2, ZNF606, CAPN10, MYBPC1, KIF13B, DCHS1, ZNF235, ACTN4, SLC2A9, SLC38A2, VCAM1, EDDM3A, LIMK2, RAPGEF3, GNG12, FAM53B, SPOP, NUDT9, EMP1, RBM7, CLDN4, STAB1, ZBTB40, CRYBG3, S100A2, NOSIP, PPP1R14D, DAB2, DMBT1, PLPP3, FOLR3, LPAR6, FGR, HACD2, RMND5A, JUNB, MAFF, TBC1D1, TCAP, CREBBP, DENND4C, MCOLN3, ARHGEF5, ERN2, MARK2, LRRC1, SLC16A1, ST3GAL4, ASAP3, PLVAP, SPR, F2R, CCND3, SERPINB3, ANGPT1, LY75, GPNMB, TMEM80, RAB40B, RETN, RBM5, COL16A1, DCC, MBD3, PMP2, NOL8, APOC4, C5AR1, IER2, DAAM2, SMAD6, MTRR, ADAMTS1, MOBP, KCNG1, OLFML2A, PSD, APOE, NEK7, PSTPIP1, CD52, SGSM2, MUC5B, GPBP1L1, PAX6, IRF7, ZFP36L2, FHOD1, MAGI2, KLF12, SLC6A12, PARVA, SLF2, PCBP2, SIRPB1, CETP, PREX2, BCAT2, PLSCR4, ADGRE3, MUC6, NKX2-2, LIFR, DCN, CD3D, BCAR3, ABCA6, SLC66A2, PRKAB2, CPB1, H2AJ, TRIP10, VWA1, FRMD4B, PIK3C2B, BACH2, HMBOX1, ECE2, AVPR1B, ITIH5, CSK, KIAA0040, GPRC5B, HLA-G, ALOX15B, MAP7, KLHL24, SIDT2, KRT10, TLR4, GSTK1, FAM193B, CD300A, NUAK2, P4HA1, ANKS1A, FOXF1, VNN2, IL18BP, PDE4DIP, CAVIN1, HIF3A, ARHGEF2, IVL, FER, APH1A, TRIM25, FANCE, SCN10A, KCNJ16, CPEB3, TOR4A, MYBL1, SORBS3, CHN2, BATF3, FYCO1, STAP1, ANK3, PUM2, ANGPTL7, MIER2, MICA, VWF, KLHL29, PLA2G10, TRIM8, SOX2, KDM6A, CXCL2, ATG2A, TRDMT1, PALM, TLE2, GIMAP4, PLEKHB1, CLCA4, CAMLG, EPS8, MUC1, PURG, CDK18, PNPLA6, RPS6KA1, ZNF395, H2BC15, MUS81, MYO1F, B3GNT3, CD2, STARD7, WWC3, FRYL, MKNK2, SMG6, HADHB, RND2, PRMT2, H6PD, STAP2, HEMK1, IFITM1, NPHP4, ZNF24, ST3GAL1, FOLR1, RAD54L2, SYNGR1, UPB1, MINK1, FZD2, OLFML2B, PHF21A, CLU, EFS, PMEL, IL22RA1, ABHD6, SPATA1, SRPK3, F11, ST18, EIF2AK3, ELOA, SLCO2B1, CPN2, THRB, IL5, DDAH2, PAQR5, BRWD1, ACSF2, SAT1, MAP3K8, LCK, ARB2A, DNM2, GATA2, CSRP2, SAMD9, SFTPB, SLC44A1, SYK, PPM1F, SELENBP1, RBM38, PARD3, NOTCH1, AFG3L2, TRAF3IP3, CD177, CCDC170, LTBP1, SGK1, CASQ2, MSR1, HEG1, FXYD3, RPL31, IGLL5, PDLIM1, PDZD2, CTBS, RPS6KA5, RRAD, A2M, MAP3K1, RAI14, ZRSR2, ATP8B1, TIPARP, RNF122, SLC17A4, GADD45G, SCAMP2, ITPKB, SLC17A3, EEIG1, CASP7, ANXA2, WWTR1, ZHX3, NUPR1, ADAMTSL4, NPFF, XPC, IL20RA, TRIM39-RPP21, GADD45B, ID3, VKORC1, SMAGP, ZNF160, EZR, SEPTIN5, SLC1A3, CMTM6, LMAN2L, CASP10, CAV1, APOLD1, TENT4A, TBC1D2B, ALAS2, ZXDC, ESR1, KIF13A, ARHGEF10, SWAP70, PTPN2, SNTA1, SIVA1, KCNN3, PRF1, CCR1, PNRC1, MANBA, RHOQ, SIAH2, CEP290, S100A6, BRD3, CASC3, RASSF7, TRMT61A, S1PR1, TRIM22, MXD4, EFHD1, TNS3, ZNF451, CCPG1, ADORA2B, ISG20, P2RY6, CSPP1, KAT8, GBP1, CEACAM21, ERG, PLCB3, TLE3, MUTYH, TASOR, AXL, LST1, LAT2, NHEJ1, AAR2, GUCA2A, CER1, IRAK3, PRG4, DVL2, FBRS, VPS13D, HAUS4, TBC1D17, P2RX1, COL1A2, SDC4, NRIP2, CENPT, TRIM14, ZNF611, HAS2, ABCD3, LYVE1, ALPK1, RBFA, TNFRSF1A, CP, RFX1, NTM, FLT1, COLEC12, CALCOCO1, C1QA, LTA, BANK1, MCF2L, RBM26, ZCWPW1, APOBEC2, GRIK5, FGA, MAP3K3, SEMA4A, EHBP1, CHD1, HYAL2, ZNF358, SECISBP2L, A1CF, HYDIN, SREK1, QPRT, CEMIP2, LIMS2, PAMR1, DOHH, ZBTB20, MSN, CTDSPL, TAS2R1, ZC3HAV1, ECM2, AQP4, HEYL, GGT5, CLDN15, ID4, CSPG4, CASKIN2, IREB2, GNB3, MINDY1, RGS12, P2RY14, GIMAP6, NEO1, TNS2, NPTX2, PHLDA3, FUBP1, PLA2G1B, GATA3, TRIM62, RNF144A, BANP, CLCNKA, PELI1, IGFBP5, SGF29, EFHC2, PIK3CG, G0S2, SCAF11, IQCK, NXPH3, PLCE1, CREB3L1, PURA, CHRM5, INF2, RPA4, CASP3, ICAM1, FCGR2B, PDE9A, GYS2, ZFHX3, CHI3L1, IL15, ADGRL4, ALDH9A1, IRF4, CBS, SLC5A7, RGP1, GJC2, ROBO3, SIGLEC15, ZNF324, HS3ST3A1, THBS2, EIF4EBP2, CUX1, CALHM2, TAX1BP3, CD6, LRP2BP, FLRT3, CD38, LHFPL2, SYNM, DISC1, TBC1D2, POU2F2, ISL1, GGTLC1, CDC42EP3, USF2, COL8A2, MARCHF8, DUSP1, PDE8A, SNX6, CRIM1, LSR, CYP2J2, ADM, OSBPL11, BCAS1, DCP1A, MYO9B, PTCH1, REV3L, TAL1, SELL, NR2F1, TGFB3, SKI, MT1HL1, CSNK2A2, SPSB3, GZMB, TULP3, SLC29A3, COL21A1, TSPY2, GABRB1, PLOD2, PLN, LRCH4, GNG5, CHMP1A, PITPNM3, MS4A6A, DUSP6, UNC5B, DOCK5, MYL9, PLSCR1, PCBP4, HOXB2, RAB27A, CHKA, PER1, RUNX1, UBA7, ZNF423, HERC5, EMID1, CLCA1, MAF, GFPT2, FKBP5, NENF, FOXC1, IL1RAP, FGFR2, PCSK5, NPAS3, ZNF34, ARHGAP44, ZAP70, LBR, C1QB, SECISBP2, COL5A3, RING1, TECPR2, LYZ, DHRS3, BHLHE41, SLC13A4, TRIM38, APOBEC3C, CYP4F2, TNFSF12, POU2AF1, GAK, CSF3R, MMP8, MTF1, CD151, GJB4, CCL18, SMO, RELN, B3GALT5, SCNN1A, EIF3F, ZNF337, OSBPL1A, ITGA5, FSTL3, PHEX, VIM, IFITM2, CD44, USP6, FKBP15, IER3, RNF41, QDPR, TMEM164, NFATC4, AASS, ATXN3L, LRRC32, TAF1C, SLCO2A1, NPC1, CYP39A1, TPST2, WWC2, FDXR, RGS16, AMOTL2, TNIP2, MSRB1, PIEZO2, PTPRZ1, SSTR3, LY9, H3-4, PPP2R3B, STARD8, ZG16, FAM120C, CTSS, CSN2, RHOC, DLC1, CIDEB, MAML1, NDRG2, BMP7, TSPAN1, CSDC2, MAPKAPK3, GPT, IL2RG, SMAD7, MAN1A1, CASZ1, LPP, AKAP10, ZNF217, GRK5, TP53I3, CDH5, PRPF38B, EMILIN2, PLEK, SPAG9, ART1, CCDC69, TSPAN9, ABCB9, RORA, ABCC6, IRF1, S100A12, DPF3, PADI2, GFRA1, PPDPF, CFLAR, EXPH5, RAPGEF5, FLI1, RECQL, MRAS, RPL24, MAGEA11, RBPMS, NCOR1, TIE1, NOVA2, RPS6KA2, CBX5, DUSP7, ACBD4, RHBG, HSPB1, AHCTF1, STK11, PXN, HAPLN2, SLC7A2, CTAGE15, TAGLN, AFTPH, VPS13C, CALCRL, SVIL, LPIN2, EDN1, FOXO3, EMP3, CPT2, PIK3R5, DST, KIR3DL1, ANKRD1, CLEC5A, PIK3CD, LHPP, STON1, SLCO1A2, RBL2, MID1IP1, ST14, SLC27A3, AQP1, LMCD1, PLAAT4, EEF1D, TEX15, RPRM, ANKRD49, SLC10A1, SLC26A3, RBM47, TNFAIP6, MYH9, MAP7D3, CD96, NDE1, ID2, CD37, CAST, PRKD2, SULT1B1, MITF, GMPR, POP5, BAK1, FGF2, FSTL1, IGSF1, XKR8, GIMAP5, PADI1, USP3, CRIPTO, CYP4B1, SLC30A10, CST5, RNF19A, QKI, STAT5A, RSAD1, ZNF219, S100A4, CCDC9, MAN2B1, UGT2B17, NME8, HSPA1L, WDTC1, ACOX1, PGAM2, H2BC21, TUBB2B, IL1R1, PRODH, PRRC2C, AEN, MYO1D, OSGIN1, ADM2, PHKA2, APBB1IP, H4C8, PDK4, NXPE3, DIPK1A, PGLYRP4, HLA-F, ACOT11, SERPINB8, H2AC6, RCBTB1, HILPDA, FGFR3, RASSF4, VPS37B, TCF7L2, LILRA5, NCOA6, IGF2BP3, PHF1, FXYD5, KIR2DL4, MT1F, CREB5, NID1, ZFP91, HSPA1A, AJAP1, DBI, TMEM51, HLA-C, TBX6, YTHDC2, FOXN3, GRN, CD101, TESK2, ITGB8, MAL, EIF1, ABO, MLXIP, CRTAC1, RTP4, RYR3, GPM6B, MT1X, C1QTNF3, ARGLU1, FMO1, EBLN2, PODNL1, NFIC, ZNF862, BRD1, EPAS1, SMAD4, LRP2, CPVL, WSCD1, SRSF7, LILRB3, ZHX2, PPP4R3A, GFAP, KAT6B, PIP4K2A, GBP2, RGL2, BBX, EFCAB14, SMURF2, PCTP, ITGAL, KIRREL1, ADRA2C, USP47, ZNF205, EIF3K, BIN2, DYRK4, ZEB2, CPM, CEP350, KIFC3, TBX19, G6PC2, STEAP3, SPATA2L, SUCLG2, SSPN, NXT1, FMO4, ITSN2, HDAC4, POGLUT1, LHX6, KLF15, SIRT7, ASPN, GARRE1, LRP4, CCL7, GYPC, SEC14L1, ICOS, LAMP3, CEBPD, RESF1, CYP27A1, RGR, E2F6, BPI, ATP10B, EMX2, HTR1F, CA1, ETS1, NHLRC2, GEM, MAP3K11, RXRA, CABIN1, PNMT, RASSF1, KLHL25, PDLIM4, ACACB, KLF2, CTDSP1, PAPSS2, SRP19, BCL10, HYI, AGT, ROM1, PITPNB, CRY1, SGSM3, TENT5A, NFATC1, ARAP2, ATP5F1E, PLOD1, IQGAP1, CXCR1, TBXA2R, SP140L, PROP1, NOL12, ZNF787, ACADVL, SAFB2, KANK1, PIGA, RNPEPL1, MLC1, CYTIP, GGA1, EPHX1, GAS2L1, ADRB1, STX2, CLEC1A, CSF1R, ILKAP, TRIM5, PIP, FPR3, SLC68A1, WNT2, GPR45, MT1M, PALLD, NCAM1, KIR2DS4, CEACAM1, GPRC5A, CYP4A11, IFRD1, S100A10, SLC38A12, SIN3B, ANKRD36B, CEP164, RABGAP1, ANP32B, PADI3, SEC31A, PRKN, SRGN, THRA, MIIP, PLCL1, CEBPB, CFI, JADE2, TGFBI, WNK1, DAPK2, ELF2, TTC38, EP400, TTC28, NUP214, SERPING1, SPTBN1, PRKG1, PGGHG, PDCD1LG2, FAM107A, LMO2, BCL2, ARAP3, SHC2, PPFIBP2, TRAK1, LAMA5, EMCN, CD4, CRYBG2, NEIL1, ADD3, LASP1, STAG3, MYH11, AGO3, PHF10, LUC7L3, FZD7, S100A1, SYNE3, SOX13, LYL1, SPON1, FBXL7, KANSL1L, DUSP8, IL16, HIGD1B, VEGFD, ROBO4, UAP1L1, HBP1, MAPK11, PDE4C, ABI3BP, MPST, TMEM43, PNN, SMTN, MED13L, ERN1, CPSF4, CEP152, ZNF14, TNP2, ARPC1B, PTTG1IP, CST3, CD207, GJC1, CD3E, C1QTNF1, CFHR2, ALDH3A1, TAB1, PON2, ATF3, TNP1, ACSL1, KRTAP1-3, WFS1, CD163L1, ABCB1, MT-ND5, NGFR, SLC47A1, KDSR, TNFRSF1B, CLN8, YBX2, BMP4, EGFR, KCNJ8, PRDM16, BSDC1, PCK1, AHCYL1, ABCA1, RGPD5, GPRIN2, BAG3, SUN2, CEP104, SERPINB6, COL4A3, CLK1, CD302, GREM1, MYO10, SPN, CPT1A, CPED1, PCM1, MYOC, TPP1, SERPINB4, TAP1, PTPN18, DSC2, HPX, SIRT4, TRPM3, LRFN4, HNF1B, STEAP4, USP36, H1-2, CEACAM8, NCOA1, TSC22D3, DGKG, BARD1, CERS2, CCN6, JMJD6, WASF2, KCNE2, ZNF264, F3, ROCK1, SLC22A14, CLIC5, LONRF3, TCN2, NOP53, PLIN2, ZNF516, MXRA8, FBN1, H2AB2, TTC12, ZNF274, FA2H, NES, RIN3, STAG1, CNNM3, ANGPT2, MKNK1, KLRC4-KLRK1, NBEAL2, CCL14, KCNE4, TMT1A, PTP4A2, MAOB, ABHD4, PLEKHM1, MXI1, FAM114A1, AMN, WBP1L, SPTAN1, KLRD1, ALDH7A1, MMP3, SHB, STARD3, LGALS3, LAMB2, PKN1, FCHO1, IL11RA, CLIP2, ZNF257, TEX28, THBD, BEST1, STAC, RASL12, FOXO1, ACAN, ACKR3, KLHL2, GOLGA4, MGAM, ITGA1, ARID3B, PIM1, SLC35D1, CHERP, MIA2, HIVEP3, LPAR1, REEP4, BRPF1, HIP1, FOXF2, SGCA, S100A9, FGFR1, CALCOCO2, SEMA6A, LTBP2, IL4R, CASP1, ARHGEF1, FRAT1, ZNF189, SAV1, SLC6A13, TSPAN14, SLC6A16, C1GALT1, TSC22D4, PPM1D, FRAS1, TF, FTH1, IL33R, SLC35F2, IFITM3, OLAH, UBE2I, PLA2G3, EFEMP2, NFKBIA, MYLK, NR2F2, ADGRA3, TP53BP2, CDC14A, CYP2C9, MFAP3, FAT4, HK3, ACP5, RHBDF1, TNRC6B, CTSK, RHOG, ZNF609, PLP1, PLAAT3, DGKD, AFF4, ARHGAP45, IL10RA, OR7C1, NBPF12, ALPI, CD163, TPCN1, TGFBR3, MAPK3, ARHGEF40, IL15RA, FERMT2, IL19, FZD1, KRCC1, MICB, TCF7L1, CHSY1, RASGRF1, FRMD4A, MCL1, BMP1, ZC3H7B, USP53, IL6R, CNOT8, AQP6, EMP2, TMED5, GJA4, KIF1C, USP16, LAMA2, LIMA1, COL11A2, RECQL4, MAP3K14, HOMER3, RRAS, FTSJ3, DYNLT1, PNISR, P3H2, ITGA10, ACADS, LILRB1, CAVIN2, N4BP2L2, IST1, HIPK2, CD226, KBTBD11, APOL3, CHST11, SEMA4G, ZNF580, ELK3, RASSF2, VEZF1, ADA, ECHDC2, SCMH1, SLC48A1, RAF1, MSANTD2, SP110, SMC1A, KLK10, SH3BP2, CDKN2C, ITGA7, ICAM4, TTC23, MAPKBP1, MMRN1, ITPK1, PAPPA2, RCN3, SETD3, MYO19, CLIC4, ATP10A, CXCL1, SLC4A4, LRRC8D, HLA-DMB, HMOX1, HSPA2, ATP1A2, LRRFIP2, B4GALT1, SELPLG, CALML4, CRYAB, CALD1, PLXND1, CYP3A5, KLF9, FCGR2A, EEF2, MYD88, DOK3, SLC43A3, STAT3, FCMR, CCDC85C, H4C9, SYF2, SLC35D2, DDIT4, ADGRE1, SART1, ALOX15, PRKAR2A, PGR, LMBR1L, IL3RA, PLA1A, BTNL8, MARCHF3, PLP2, FMO2, NXF1, ARHGEF26, LTBP3, PFKFB3, UBXN1, RHOB, TSPO, EHBP1L1, E2F4, DOK1, PDE5A, IQGAP2, DUSP5, PTGER1, ELAVL3, EPOR, USP33, ZNF83, LDLRAP1, ZNF665, SIRT2, MCC, RHOBTB1, JADE1, PTPN13, SF3A2, CAPN2, EPHA2, SOAT1, STARD13, BRD8, OTUD7B, ASCL1, TACR1, UCP3, NEDD9, FLCN, PABPN1, CDK2AP2, KLKB1, INPP5B, P2RX7, CRYL1, GAL3ST4, CFHR1, GJD2, CEP97, SLC22A5, HSP90AA1, TRAT1, DDX27, RFX2, DOCK1, IRF2, DOCK6, ANG, ATRIP, MMP20, ACOX2, ADPRH, SLC19A1, SCARF1, TCF12, PHIP, POLR2F, HLA-B, TMEM109, CLEC7A, NTRK2, PHF2, IL2RB, KCNMB4, ALDH1A2, TOB2, GZMK, DAXX, LMOD1, PARP12, SCARA3, CA7, CNTRL, S100A8, LGR4, HLA-E, TRPS1, NPC1L1, SEMA3B, TMEM140, ATXN7, MAP3K5, FNBP1, SLC26A6, SH2D2A, TRAF2, PPBP, PCSK7, SLC30A4, TMEM45A, ABCC3, CCL21, ADAP2, YBX3, ACSL5, VAT1, LHB, RHBDF2, MGAT1, COL4A4, AMPD1, LAPTM4A, KAT2B, HAP1, MYBPH, COG4, SOX17, SUZ12, TGM2, KDR, RBM6, GDPD3, MON1B, AKAP9, MACF1, PLA2G2A, KCNJ15, MCAM, ARRB1, CAV2, KANK2, SLC2A5, PTDSS2, H2BC9, PCDHA2, ELN, SIK1, KHDRBS3, EPN3, ENO3, RASA4B, PRKCA, RORC, H2BC5, MAOA, KIR3DL3, NECAP2, TNFSF14, SPHK1, NRG2, TNFRSF10B, DDX17, ENG, GSN, SFI1, DENND2B, GID4, SOCS7, MZF1, RAB20, POMT2, AEBP1, FBLN1, IGFBP3, ABLIM1, ADIPOR2, LILRA4, ABL1, PSG3, AVIL, OGFRL1, FOXO4, CD40, SMPDL3B, C4A, NHERF2, HERPUD1, THOC1, COMT, MT1E, CCL5, FBXO42, BCL2L11, C6, CLDN5, ITGA6, SLC9B2, DOT1L, ANO2, RALGDS, SERTAD3, FOXP3, CACFD1, CSNK1G2, NINL, GPR15, SOWAHC, PRPH, SENP3, C1QL1, BAHCC1, KIR2DL2, LPAR4, RUNX3, CSH2, MT1H, GABRE, CSRP1, TUBB6, RIT1, NYNRIN, RASGRP3, XPNPEP2, BNIP2, HLX, RGS9, AAK1, CYP3A4, ATP1B2, FABP2, RPS21, SLC7A7, CD34, TMBIM4, DEFB1, LDB3, MSX1, SH3PXD2A, PSG1, NBR1, SRGAP2, TLN1, NHERF1, TSSC4, HP1BP3, CRAT, KCNJ2, THEMIS2, GAB2, CD22, MYO15B, ZFYVE26, ARID5A, HSPA6, CPQ, PPM1A, TOB1, TMEM176B, FHL3, PDE3A, TEAD4, SIX5, ZNF444, HEPH, LSS, PAIP2B, STATH, GLI3, NXN, CLCN1, GALK2, LRCH3, TST, PLCG2, XAGE1B, BCORL1, ZDHHC11, IGF1R, RBL1, FCGRT, CLIC2, SIRPG, NOP14, DENND1C, PPIG, TMEM204, ALDH1L1, LY6G5C, PTPRH, SLC7A5, PXDC1, SOCS3, ZNF701, MTMR11, GRK4, PGPEP1, CSF1, CYBRD1, BCL6, ACVRL1, EP300, COBL, CYTL1, MORC1, SNRNP70, ANGPTL4, AICDA, MAS1, SLC25A20, TAAR5, BAZ1B, AQR, HRH2, KCNMA1, STC2, ZNF652, PZP, CDH22, DIAPH2, EPB41L4A, MEPE, MYO1C, PGF, PLEKHF1, LTF, DRC11, HGF, TJP2, ERBIN, ARAP1, SULT1A4, APOBEC3G, IFI16, CA9, GPR183, CTRL, AKR1C3, BTK, TIMP3, GALNS, SHC1, ZNF32, AMT, AMD1, NT5C, TFCP2L1, ATN1, MT2A, PTN, FAM111A, MTSS2, SEPTIN8, DRAM1, PLGLB2, CD33, SIRPA, PMP22, TAS2R13, RREB1, USPL1, ENTPD1, CDON, EIF4A1, FBXW4, UBN1, AFF1, TTC22, COPZ2, DHRS4, IL33, BMX, SLCO4A1, SDF2, ZIC1, NR1H4, BIN3, COBLL1, GRAMD2B, PCOLCE, RARRES2, TTYH1, MVB12B, CLK4, SOX10, TFEB, MBOAT2, KRTAP2-4, VSIG4, LCP1, ABCA8, OR10H3, FAM171A1, KLF4, CLEC2B, ITGAX, SFPQ, AGR2, HNRNPH3, CIC, DTWD1, TBX3, CDA, PTCD1, ANKRD28, PLEKHO2, PRKD3, PRELP, SON, MLPH, MID1, TNFAIP3, ERAP2, PDGFRB, TEP1, LYPLA2, CD14, NR0B1, AGFG2, NFATC3, TRAK2, COL4A6, IGFBP4, GJA1, SELENOP, ANXA5, ITPKC, CHST12, UBTD1, FMOD, KLF11, MTMR10, HSD3B2, CYP1A2, IPO13, SP100, EHD2, RAB31, TMEM47, YJU2, ADCY6, SLC6A11, APLP1, NFASC, CASP4, IRF3, KDM4A, CLDN18, ARL2, IGF2BP2, SLCO3A1, EML3, ENTREP1, ZCCHC14, SETD1A, ACSS3, FOSL2, CD160, NFE2, BRD4, MTUS1, AOC3, BCL3, ZFP36, TOMM7, NEK1, PIEZO1, PRRG4, MFNG, PPP1R3C, INSR, SEMA3G, TEX14, RAB3IL1, CYTH1, MSL3, TMBIM1, HIC2, RGS19, PDGFA, UBE2D3, TNFRSF14, ZC3H14, TGFB2, TMSB15A, OR2H1, HINFP, MAPK7, TFPI, TLR5, ITIH4, DACT1, GAS1, ZDHHC14, ACSM5, DENND5A, AOAH, SMG5, TSPAN4, CYP3A7, FN1, CDKN1A, TAF5, HADHA, SOX5, SMC5, PEPD, ADGRF5, SAMHD1, OPRPN, CARD8, PLEKHF2, PECR, ADGRA2, S100PBP, HNRNPA3, HSPB6, F11R, PTPN9, ADGB, CFH
Column: pgen.1004173.s004.xls-1_CNS_up__1_CANCER_down-2347_genes

Genes (630): KIR3DL1, WBP1L, DDIT4, AFF1, SLC22A5, FLCN, RETN, DGKD, FGFR1, THRA, IL22RA1, PODXL, NHLRC2, TGFBR3, MYO15B, SOX5, IFITM2, S100A12, PNMT, TXNIP, KIFC3, AKR1C3, CABIN1, RXRA, WNK1, ECHDC2, ACSL5, TMEM43, DNAJB2, CTDSP2, CAV1, DRC11, CD163, IGF2BP2, SLC44A1, ATP1B2, PGF, HAUS4, HILPDA, SUN2, RALGDS, GFPT2, MTF1, NEDD4, TBC1D2B, SMTN, FCGBP, CEP350, LYVE1, KAT2B, RBM47, EML3, ZNF324, ABHD4, KCNJ2, SIRT2, PDZD2, PAK4, SEPTIN8, ERBIN, ADIPOR2, SLC47A1, CRY1, ACACB, CTDSPL, STARD3, ACADVL, GEM, HSPB2, GJA4, SFTPB, CLK3, KCNJ8, ROM1, CHI3L1, TOB2, EIF3K, CEBPB, TFCP2L1, TNS1, MRAS, GP1BA, MT1F, SULT1B1, CSPG4, SCAF4, MICALL2, LIMD1, PDE4DIP, MKNK1, AMOTL2, COL5A3, NOTCH1, EPHX1, SLCO3A1, PHF10, LDB3, CDKN1C, SLC7A7, KLF2, RASSF1, VEZF1, ZDHHC14, ANKRD36B, SRP19, HP1BP3, MAP3K3, ARAP3, CHKA, ATP1A2, S100A9, KLHL2, DDB2, EFNA1, SGK1, RAD54L2, ZNF444, NES, ZNF160, TMEM140, KDSR, SASH1, ZNF451, CCL16, NINJ1, ZRSR2, CEMIP2, IL10RB, PLIN2, TMPRSS5, IST1, RIN3, PRELP, SPN, CSRP1, ISYNA1, CD177, KCNE4, TIMP1, ZIC1, CPED1, PIM1, ITGA10, DOCK5, PRPF38B, RREB1, SERTAD3, SGSM2, CERS2, ZBTB16, RAPGEF3, RGCC, MT1H, SEMA3B, PRKD2, ERAP2, RBM6, DGKG, DMPK, PHF1, CEBPD, CDKN2C, MID1IP1, TULP3, DENND4B, PGPEP1, CRYBG3, CHERP, ZC3HAV1, CXCR1, NXN, SLCO4A1, TUBB6, UNC5B, AGT, NUAK2, APOLD1, RPS6KA1, PTH1R, PXDC1, BAHCC1, FNBP1, ANGPTL4, PBXIP1, NFASC, S100A8, DLC1, IL10RA, ANP32B, CASP7, MED13, ITPKC, KANK2, KANSL1L, MACF1, PNISR, NAALADL1, ROBO3, EMP3, N4BP1, STAG1, TNFRSF10B, FAM193B, PPFIBP2, TNRC6B, FYCO1, LPP, DDX27, CEP152, SSH3, MLC1, SOCS3, IL4R, IGLL5, LPAR1, F3, CALCOCO2, CFHR1, SDC4, ZFHX2, LRCH3, CRISPLD2, SLC17A4, SLC9B2, FBRS, LMOD1, MIIP, LRP4, PAPSS2, ELF1, HIF3A, NBPF12, SIRT1, ZNF652, ASCL1, DDX24, ARHGAP45, SPTAN1, MAP3K11, ABCA8, KTN1, AQP1, HEPH, KLKB1, GAS1, TNFRSF25, BCL6, AQP4, COL16A1, ITPKB, TSPO, ITGA7, GRAMD2B, SOX10, RHBDF1, GADD45G, CRTC3, EMX2, TECPR2, REEP4, NPFF, ADD3, PIGA, HSPB1, LTBP2, SCAMP2, PAX6, ABL1, MT1G, FGF2, CBX5, ARPC1B, BCAT2, PALLD, LHPP, PCBP2, CD22, BSDC1, NDRG1, PLSCR4, FAM107A, DHRS3, DOCK6, AHCTF1, DYNLT1, FSTL3, ELF2, KIAA0040, MYOT, SREK1, MYO9B, GNA12, ARHGEF18, CYTH1, E2F4, MT1HL1, SLC14A1, SAFB2, MAFF, TLN1, ITGA5, GID4, CXCL1, TCF3, FGR, SIDT2, ERG, CDA, P4HA1, TRIM38, CD300A, RNPEPL1, ANGPT2, PIEZO2, PDGFRB, FCGR2B, CALCRL, RGS12, ERN2, MID1, OR2H1, MXD4, GNG12, NIBAN1, MAN2C1, GAB2, PLGLB2, VNN2, IQGAP1, LGALS3, SLC6A8, PLEKHB1, GIMAP5, PLA1A, TMBIM1, TFEB, SELENBP1, IL33R, PTGER1, RIN2, SRPK3, TSPAN1, ZHX3, RHBDF2, XPC, TAF1C, BEST1, MT1E, MINDY1, CHSY1, FKBP5, ANG, TIPARP, TGFB3, PIEZO1, MYO10, MT1M, IRF2, MYH9, PURA, FERMT2, TAGLN, ID3, IGFBP3, GNG11, LDLRAP1, TCF12, MXI1, TNS2, MECOM, PTPN2, CYP39A1, HBP1, C4A, CMTM6, CYP27A1, EEF1D, HIP1, WWC3, TNFRSF1A, PHACTR4, TRIM5, NDE1, PLEKHG3, FZD2, FAM111A, LRP10, BRD1, IRF3, IGFBP5, CSF1, PODNL1, RBM38, PAIP2B, LRIG1, KLF15, SEMA6A, NFIC, SLC26A6, ARID5A, TLR5, LPAR4, TNIP2, SRGN, TMEM204, TMEM176A, SMC1A, MYBPC1, SLC27A3, YBX3, RBL2, PRODH, IRF1, NPAS3, GRAMD1C, SERPINB3, CHST3, AHCYL1, AMT, FRYL, DAPK2, LY6G5C, LUC7L3, TAX1BP3, ADORA2B, TMEM94, TST, RAB20, RBL1, CLDN5, KLHL21, MLXIP, PHF2, STAB1, FTSJ3, CAPN2, ZBTB40, CDKN1A, RAI14, DDAH2, STARD8, LRP2, EMP1, ZBTB20, NT5C2, SMG5, TRAF3IP2, SMG6, CNNM3, MFNG, IGF1R, SP140L, MBD3, FBXW4, SENP3, FZD7, KIF1C, AKAP10, PTDSS2, PDLIM1, CD34, ZNF14, SELENOP, GJA1, KCNN3, DNM2, HIVEP3, ZNF358, ABCA1, BRPF1, GFAP, LRRC32, PARD3, MZF1, FRMD4A, TSC22D4, PTTG1IP, RRAS, EPOR, DRAM1, STAT5A, ZNF516, MTMR11, HIGD1B, PLXND1, MGAT1, MAF, SF3A2, CPQ, NECAP2, EPHA2, MSRB1, ZC3H7B, RNASE3, GNG5, CYP3A4, WSCD1, RPS21, AHNAK, NUPR1, SERPINA5, P3H2, DNAJC1, NRIP2, NACC2, WASF2, NEDD9, PABPN1, NCOR1, PLAAT4, RUNX3, DOK1, EMP2, FOXF2, VPS13D, CD151, SLC6A12, TRPS1, CPM, LRRC1, NEO1, RARRES2, CSF1R, CD38, NFKBIA, PER1, ENTREP1, SERPING1, GPR45, NHERF1, OSBPL11, RGL2, PHF21A, PHLDB1, BCL2, TMT1A, TIMP3, TGM2, ADAMTS1, MAML1, ZNF395, ZHX2, BAZ2B, ARHGEF10, UAP1L1, FLT1, SERPINB13, BCAS1, LAT2, RAF1, MUTYH, BST2, PELI1, SAMHD1, MYO1C, NASP, HSPA1A, H1-2, S100A4, GABRE, MT1X, IFITM3, IL11RA, LBR, PLCB3, TIE1, LCAT, TNFRSF1B, RASSF4, IFITM1, IER3, MKNK2, ADGRE3, KIF13A, S100A1, HOXB2, SH3BP2, PLOD1, HAPLN2, C5AR1, GNRH1, TRIP10, RAB31, CASC3, IL1R1, PTPN18, EBLN2, CTDSP1, DUSP1, AASS, FSTL1, RESF1, CACFD1, BAG3, BMI1, MTMR10, USP3, NUP214, SLC35F2, DNAI2, DENND2B, NENF, EFHD1, HYDIN, STOM, SERPINA3, MSX1, GDPD3, TBC1D17, SERTAD2, TNFRSF10D, TTC38, NAA16, CLDN15, GIMAP4, SNAP23, PRRG4, ZCCHC24, KRTAP2-4, CP, MPST, ZNF34, H2AC6, TINAGL1, MT2A, SEMA4A, LAMB2, IRF7, PDK4, RASL12
Column: pgen.1004173.s004.xls-2_CNS_up__1_CANCER_down-688_genes

Paper: PMC3930576 (part 7 of 9)
